Paper: PMC11169396
Gene lists read by software from the paper's tables and supplementary files (Rummagene). Names were converted to human gene symbols, whatever the organism studied; row order is not kept.

Column: 41419_2024_Article_6810.nxml-Table_1-Mutated_gene
Genes (11): DNMT3A TET2 CEBPA KIT WT1 TP53 FLT3 NPM1 RUNX1 JAK2 PTPN11
